Gene lists read by software from the paper's tables and supplementary files (Rummagene). Names were converted to human gene symbols, whatever the organism studied; row order is not kept.

Genes (34): TBX1, EDNRB, MYF5, CD40, TCF21, PDK4, SLC36A2, FGF21, P2RX5, SIRT1, UCP1, MTUS1, HSPB7, RBL1, SHOX2, CIDEA, HOXC8, PREX1, ZIC1, CITED1, KCNK3, HOXC9, EPSTI1, SP100, TMEM26, BMP7, SLC27A1, PRDM16, EBF2, EBF3, RB1, PLIN5, LHX8, LPL
Column: 41598_2017_Article_4369.nxml--Gene_Name
Caption: a comprehensive list of adipocyte lineage markers reported to date as a base (Table **2**)  List of adipocyte and adipose tissue lineage markers analysed in SGBS adipocytes compared to PHWSC adipocytesEDNRBEBF2PDK4PREX1MYF5ZIC1BMP7MTUS1PGC1αHSPB7EBF3PRDM16KCNK3SIRT1UCP1PLIN5LHX8FGF21CIDEAPAT2P2RX5B3AR/ADRB3RCD40EPSTI1SP100EAR2/NR2F6SHOX2SLC27A1TBX1TNFRSF9/CD137TMEM26PDGFRαHOXC9HOXC8RBL1LeptinNRIP1/RIP140RB1TCF21LPLNR1H3/LXRAASC-1/slc7a10ADIPONECTINCITED1

Paper: PMC5481408
